Paper: PMC8480984 (part 7 of 7)
Gene lists read by software from the paper's tables and supplementary files (Rummagene). Names were converted to human gene symbols, whatever the organism studied; row order is not kept.

Column: elife-68457-fig6-data1.xlsx-DEG_SGC_clusters-Feature_ID_11
Genes (2208): A2M, A4GALT, AARS1, ABCA1, ABCA9, ABCC4, ABCF3, ABCG2, ABHD11, ABHD12, ABHD14A, ABHD14B, ABHD17B, ABHD17C, ABHD2, ABHD3, ABHD4, ABR, ABRA, ABRACL, ABRAXAS2, ABTB1, ACADL, ACADM, ACCS, ACER3, ACKR3, ACMSD, ACOT7, ACOT9, ACOX3, ACP2, ACSBG1, ACSS2, ACTA2, ACTL9, ACTN1, ACTR1B, ACTR5, ACVR1C, ADA, ADAM11, ADAM18, ADAM33, ADAMTS2, ADAMTS20, ADAMTS4, ADAMTS8, ADAMTSL1, ADAP2, ADCY4, ADGB, ADGRE1, ADGRF3, ADGRG5, ADGRG6, ADH1A, ADM, ADORA2B, ADORA3, ADRB3, ADSS1, AEBP1, AFAP1L2, AFDN, AGAP1, AGFG1, AGPAT4, AGPAT5, AGRN, AGTRAP, AHNAK2, AICDA, AIF1, AK2, AKIP1, AKIRIN1, AKNA, AKR1B10, AKT1, AKTIP, ALDH16A1, ALDH1A1, ALDH2, ALDOA, ALOX5, ALOX5AP, ALPL, AMBP, AMD1, AMPD1, ANAPC13, ANG, ANGPT2, ANGPT4, ANGPTL2, ANGPTL4, ANK3, ANKFY1, ANKHD1, ANKRA2, ANKRD13A, ANKRD44, ANO1, ANPEP, ANTKMT, ANTXR2, ANXA2, AOC3, AP1B1, AP1G2, AP1S2, AP3S1, AP5Z1, APAF1, APH1A, APLNR, APLP2, APOBEC1, APOBEC2, APOC1, APOE, APOL6, ARF4, ARF6, ARFGAP2, ARHGAP1, ARHGAP11A, ARHGAP15, ARHGAP4, ARHGAP5, ARHGAP9, ARHGEF16, ARHGEF5, ARID5A, ARL1, ARL4A, ARL4C, ARL5C, ARL6IP5, ARPC1A, ARPC2, ARPC3, ARPC5, ARRB1, ARRDC1, ARRDC3, ARSI, ARSJ, ASB18, ASB2, ASCC1, ASCC2, ASGR2, ASNSD1, ASPG, ASPRV1, ASRGL1, ASTL, ASXL1, ATAD2, ATF3, ATF4, ATF6, ATG4B, ATG5, ATG9B, ATP13A3, ATP5F1B, ATP5F1D, ATP5ME, ATP5MG, ATP5PB, ATP5PD, ATP5PF, ATP5PO, ATP6V0A1, ATP6V0C, ATP6V0D1, ATP6V1D, ATR, ATXN2L, ATXN7L3B, AUNIP, AUP1, AURKB, AURKC, B3GLCT, B3GNT3, B3GNT8, B4GALT7, BABAM1, BAG1, BAG5, BAG6, BAK1, BANK1, BATF, BATF3, BAX, BBC3, BCAM, BCAN, BCAP31, BCAT2, BEST1, BEST3, BFAR, BHLHE22, BICD1, BID, BIK, BIN2, BIRC5, BLK, BLMH, BLOC1S1, BLOC1S6, BMP2K, BMP5, BMP7, BOLA2, BPGM, BRD7, BRI3, BRIP1, BSCL2, BTBD2, BTC, BTF3, BTG2, BTK, BUB1B, C12orf57, C1QA, C1QB, C1QC, C5AR1, C5AR2, CACNB3, CALHM6, CALM1, CALM2, CAMK1, CANT1, CAP2, CAPN1, CAPN5, CAPNS1, CAPZA2, CAPZB, CASP1, CASP6, CASQ2, CASR, CASS4, CATIP, CAV1, CAVIN3, CBR3, CBS, CCDC13, CCDC163, CCDC22, CCDC50, CCDC85A, CCDC86, CCDC97, CCL2, CCL3, CCL4, CCM2, CCN1, CCNA2, CCNB1, CCNB2, CCNC, CCND1, CCNF, CCNI, CCNJL, CCR2, CCR7, CCR8, CCRL2, CCSER2, CCT7, CD14, CD151, CD163, CD177, CD244, CD248, CD274, CD300LD, CD300LF, CD33, CD34, CD36, CD40LG, CD72, CD74, CD81, CD83, CD86, CD93, CDC20, CDC25C, CDC34, CDC37, CDC42, CDC42EP3, CDC42SE2, CDC45, CDC5L, CDCA4, CDCA7, CDCA8, CDH11, CDH19, CDH22, CDH23, CDIP1, CDK2AP2, CDK5RAP1, CDK9, CDKN1A, CDKN1C, CDKN2D, CDO1, CDT1, CEACAM16, CEBPB, CEBPG, CELSR2, CENPA, CENPB, CENPE, CENPF, CENPH, CENPL, CENPN, CENPO, CENPP, CEP57, CEP70, CERK, CFAP100, CFAP43, CFH, CFHR2, CFL1, CGAS, CGNL1, CHAF1A, CHCHD2, CHD3, CHID1, CHMP3, CHMP4C, CHN2, CHPF2, CHRDL1, CHST13, CHST15, CHST2, CHST8, CIAO2A, CIITA, CILK1, CISH, CITED2, CKLF, CLCF1, CLEC12B, CLEC14A, CLEC4G, CLEC7A, CLIC1, CLIC4, CLK3, CLMP, CLPX, CLSPN, CLTA, CLTC, CLU, CLVS1, CMIP, CMPK1, CNBP, CNKSR2, CNOT8, CNPPD1, CNPY2, CNR2, COA4, COA5, COG2, COL14A1, COL15A1, COL16A1, COL1A2, COL28A1, COL4A1, COL4A4, COL6A2, COL6A3, COLEC12, COLGALT1, COMMD2, COMMD5, COMMD8, COPS2, COPS6, CORO2A, CORO7, COTL1, COX5A, COX6A1, COX6A2, COX6B1, COX7A2, COX8A, COXFA4, CPED1, CPSF4, CPSF6, CRAT, CRBN, CREB3, CREB3L1, CREB3L3, CRELD2, CRISPLD2, CRLF1, CRLF3, CRTAM, CRYL1, CS, CSDE1, CSF2RA, CSF3R, CSGALNACT2, CSK, CSMD1, CSNK1A1, CSNK1D, CSPG5, CSRNP1, CST3, CST7, CTBS, CTC1, CTDNEP1, CTDSP2, CTLA4, CTNNBIP1, CTSA, CTSF, CWC15, CX3CR1, CXADR, CXCL12, CXCL9, CYBB, CYCS, CYP27A1, CYP4B1, CYTH4, CYTIP, CYTL1, DAD1, DAG1, DAGLB, DAPK2, DARS1, DBH, DCK, DCLRE1C, DCN, DCTN3, DCXR, DDAH2, DDHD1, DDI2, DDIT3, DDIT4, DDOST, DDR1, DDR2, DDX19A, DDX31, DDX50, DEGS2, DEK, DEPDC1, DEPDC1B, DET1, DGCR2, DGKZ, DHCR7, DHFR, DHRS2, DHRS3, DHRS7B, DHRS7C, DHX32, DHX58, DIO3, DIS3L, DMAC1, DMRTB1, DNAAF3, DNAJA1, DNAJB1, DNAJB13, DNAJB6, DNAJB9, DNAJC12, DNAJC8, DNASE1L1, DNASE1L3, DNM2, DNTT, DOCK10, DOCK8, DOK3, DOLPP1, DPP3, DPP4, DPP9, DSC2, DSTN, DTNB, DUSP2, DUSP6, DYNC2LI1, DYNLL1, DYNLL2, DYNLRB1, DYNLT3, DYRK4, E2F1, EAF1, ECM2, ECSCR, EDA2R, EDDM3B, EDN1, EDN3, EED, EEF1A1, EEF1AKMT3, EEF1G, EEF2K, EEIG1, EEPD1, EFHD1, EFHD2, EFNA5, EFR3A, EFS, EGFL7, EGR1, EHD1, EIF1AD, EIF3C, EIF3E, EIF3M, EIF4B, EIF4EBP1, EIF4G2, EIF5, EIF5A, ELF1, ELF3, ELN, ELOA, ELOB, ELOC, ELOVL2, ELOVL3, ELOVL5, ELOVL6, EMB, EMC10, EMCN, EMILIN1, EMP1, EMP3, ENOX2, ENTPD1, ENTPD6, EPAS1, EPDR1, EPHB2, EPHX1, EPHX3, EPS8, EPSTI1, EPYC, ERBB3, ERH, ERI1, ERLIN1, ERN1, ERRFI1, ESCO2, ESD, ESRP2, ETF1, ETNK2, ETS1, EVA1B, EVI2A, EVL, EVX1, EWSR1, EXOC6, EXOSC3, EXOSC8, EXTL3, EZR, F13A1, F9, FABP7, FADS2, FAIM, FAM110A, FAM110B, FAM120B, FAM168B, FAM170B, FAM184B, FAM20A, FAM20C, FAM234A, FAM32A, FAM3B, FAM3C, FAM76B, FAM89A, FANCL, FARSA, FAS, FAT2, FAU, FBLIM1, FBLN7, FBN2, FBRS, FBXL2, FBXO4, FBXO44, FBXO6, FBXW4, FCHSD2, FEM1A, FEN1, FERMT2, FERMT3, FFAR2, FGD2, FGF22, FGFR4, FHL1, FHOD1, FIGN, FIGNL1, FILIP1L, FKBP15, FKBP1B, FKBP5, FKBP8, FKTN, FLNA, FLVCR2, FMNL3, FMR1NB, FNBP1, FNDC3A, FNTB, FOS, FOSB, FOXC2, FOXR1, FPR2, FRG1, FRMD3, FRMD5, FRRS1, FSCN1, FUCA1, FXR1, FXYD3, FXYD6, FXYD7, FZD7, GAA, GAB2, GABARAP, GABRQ, GADD45A, GADD45B, GADD45G, GADL1, GAL, GAL3ST1, GALK2, GALNS, GALNT12, GALNT6, GAMT, GAP43, GAPDH, GAS1, GAS2L3, GAS6, GATA2, GATD1, GBP7, GCC1, GCGR, GCNT7, GEM, GFI1, GFRA3, GFRA4, GFUS, GGA2, GGCT, GGT7, GGTA1, GIMAP6, GIMAP8, GINS1, GIT1, GJB5, GKAP1, GLG1, GLI1, GLP2R, GLRX, GLT8D2, GLUD1, GLYR1, GMNN, GMPPB, GMPS, GNA11, GNA12, GNA13, GNAI2, GNAS, GNB4, GNG5, GNPDA1, GP5, GPR107, GPR132, GPR146, GPR160, GPR171, GPR20, GPR34, GPR4, GPR55, GPR6, GPR65, GPR82, GPT2, GPX1, GPX3, GPX8, GRAMD1B, GRB14, GRB2, GRIK2, GRK2, GRWD1, GSDMD, GSG1, GSK3A, GSR, GSTM1, GSTM4, GSTO1, GSTT1, H2AC15, H2AC25, H2AX, H2AZ1, H3-3A, H3-3B, H4C8, HACD2, HACE1, HAGH, HAGHL, HAMP, HARS1, HASPIN, HAT1, HAUS4, HAVCR2, HBEGF, HCAR2, HCFC1, HCFC1R1, HCRTR1, HDAC11, HDAC9, HEATR5A, HEBP1, HELZ2, HES6, HEXB, HEY2, HFE, HIGD1A, HIVEP3, HJURP, HMGB1, HMGB2, HMGCL, HMGCS1, HMGN1, HMGN2, HMOX2, HNRNPA0, HNRNPA1, HNRNPA3, HNRNPH3, HOMER2, HOXB2, HOXD4, HOXD8, HPCA, HPGD, HPN, HPS1, HPS3, HPSE, HRC, HS3ST3A1, HS6ST1, HS6ST2, HSCB, HSD17B10, HSH2D, HSP90AB1, HSPA1L, HSPB2, HSPG2, HTR1A, HTRA2, HTRA3, HVCN1, ICAM2, ICOSLG, ID1, ID3, ID4, IDH2, IDH3B, IER2, IER5, IFI27, IFIT2, IFITM2, IFNAR1, IFNAR2, IFT43, IFT52, IGBP1, IGF1, IGFBP3, IGFBP6, IKBKE, IKZF1, IL10, IL10RA, IL18BP, IL18R1, IL23R, IL3RA, ILF3, IMP3, IMPA2, IMPDH1, INA, INCENP, INHBB, INKA2, INO80E, INPP5B, INPP5K, INSC, INTS6L, INTS7, IPCEF1, IRAG2, IRAK4, IRF5, IRF7, IRGC, ISG20, ISY1, ITGA5, ITGAM, ITGB1, ITGB5, ITIH5, ITM2C, ITPR2, IVD, JAK1, JMJD1C, JUND, KARS1, KCNA5, KCNA6, KCNAB2, KCNE4, KCNH3, KCNK5, KCNQ5, KCNT2, KCTD13, KCTD20, KDELR1, KDELR2, KDM3B, KDM5D, KDM7A, KDR, KEAP1, KHK, KIF19, KIF1B, KIF20A, KIF20B, KIF22, KIF3B, KIFC1, KLC4, KLF11, KLF13, KLF14, KLF2, KLF3, KLF6, KLF9, KLHL29, KLK4, KLK8, KLK9, KLRG1, KMO, KPNA4, KRI1, KRT1, KRT12, KRT15, KRT19, KRT4, KRTAP7-1, L1CAM, LACC1, LAG3, LALBA, LAMP1, LAMP2, LAMTOR5, LAP3, LAPTM4A, LAPTM4B, LAPTM5, LAT2, LBH, LBR, LBX2, LCN2, LCP1, LDB1, LDB2, LDHA, LDLRAD1, LFNG, LGALS3BP, LGALS8, LGALS9, LHFPL2, LHX2, LIG1, LILRA5, LIMD2, LIMS2, LIPE, LLPH, LMAN2, LMNA, LMNB1, LMOD1, LNPEP, LONP1, LPGAT1, LPIN2, LRIF1, LRIG3, LRP1, LRRC25, LRRC4, LRRC41, LRRC4B, LRRC52, LRRC8A, LRRC8B, LRRK1, LRRN2, LRRTM1, LRWD1, LSM10, LSM4, LSM5, LSM6, LSM7, LSR, LTB, LTBP4, LTC4S, LTF, LXN, LY86, LYL1, LYPD2, LYPD6B, LYSET, LZTR1, LZTS2, M1AP, MACO1, MACROH2A1, MAD2L1, MAD2L2, MADD, MAEL, MAFF, MAFG, MAGED2, MAGT1, MAN1C1, MAN2C1, MANBA, MANF, MANSC4, MAP1LC3A, MAP1S, MAP3K14, MAP3K3, MAPK8IP1, MAPKAPK3, MARCKSL1, MAT2A, MATK, MATN1, MATN3, MATN4, MC5R, MCAM, MCEMP1, MCF2L, MCFD2, MCM2, MCM4, MCM7, MCTP2, MCUR1, MDFIC, MDH2, MDM2, MDP1, MED10, MED11, MED23, MED26, MEDAG, MEF2C, MEF2D, MEGF9, MELTF, MEMO1, MEPCE, MESP1, METTL21A, METTL9, MFNG, MFSD1, MFSD11, MFSD12, MGAT4A, MGAT5, MIA2, MICOS10, MID1, MIER2, MIF, MIS18A, MIS18BP1, MIX23, MKI67, MKKS, MKNK1, MKNK2, MKRN1, MLX, MMD, MND1, MNDA, MNT, MOB1A, MOB3A, MOCS2, MOGS, MORF4L1, MORF4L2, MPC1, MPDU1, MPEG1, MPG, MPI, MPLKIP, MPP1, MPPED2, MRC1, MRGPRF, MRPL1, MRPL11, MRPL24, MRPL28, MRPL38, MRPL45, MRPL52, MRPL9, MRPS14, MRPS24, MRTFA, MRTFB, MS4A14, MSR1, MSTN, MT-ATP6, MT-ATP8, MT-CO1, MT-CO2, MT-CO3, MT-ND4L, MTA3, MTCH1, MTDH, MTFR1, MTHFS, MTMR14, MTURN, MTUS1, MVB12B, MVP, MX1, MYBPC3, MYD88, MYG1, MYL12A, MYL12B, MYL2, MYL6, MYL6B, MYLK, MYLK2, MYO1B, MYO1G, MYO5A, MYO7A, MYO9B, N4BP2L1, NAA38, NAA60, NAALAD2, NAB1, NACC1, NACC2, NAGA, NAGLU, NAGPA, NANS, NAP1L5, NASP, NCAM1, NCF1, NCF2, NDEL1, NDFIP2, NDST2, NDUFA1, NDUFA3, NDUFA6, NDUFA9, NDUFAB1, NDUFAF1, NDUFS2, NDUFS3, NDUFV3, NECAP1, NECAP2, NEDD4, NEK1, NEK6, NELFA, NENF, NET1, NETO1, NEU1, NEURL2, NFATC2, NFIB, NFIX, NFKBIA, NGF, NGFR, NHP2, NHSL2, NIBAN1, NID1, NID2, NIN, NINJ1, NIPA2, NIT1, NKAIN1, NKD2, NKX2-2, NME1, NMI, NMRAL1, NNMT, NOP53, NOS1AP, NOS2, NOTCH1, NPAS2, NPC2, NPDC1, NPFFR2, NPHS2, NPL, NPTN, NPY1R, NQO2, NRBF2, NRF1, NRIP2, NRM, NRP2, NRROS, NSF, NT5C2, NTF3, NTN1, NTN4, NTNG1, NTPCR, NTRK3, NUB1, NUCB1, NUCB2, NUDC, NUDT14, NUDT18, NUDT5, NUDT9, NUF2, NUFIP1, NUP42, NUP50, NUP54, NUP62, NUP85, NUP93, NUS1, NUSAP1, NXPE2, OAF, OAZ1, OCM, OGA, OGFR, OGT, OLAH, OLFML2B, OMD, OPN3, ORAI1, ORAI3, ORC1, OSBPL10, OSBPL3, OSBPL9, OSM, OSTC, OTOF, OTOP1, OTOR, OTULINL, OVOL2, P2RY10, P2RY13, P2RY2, P2RY6, P4HA3, PABPC1, PACC1, PACRGL, PADI3, PAK1, PALB2, PALD1, PALM2AKAP2, PALMD, PAM, PAPOLA, PAPSS2, PARP2, PARP8, PBK, PCBP4, PCDH11X, PCDH19, PCDHB11, PCK2, PCNX3, PCNX4, PDCD4, PDCD5, PDCD6, PDCD6IP, PDE1B, PDE3A, PDE3B, PDE4A, PDE6B, PDE8B, PDGFA, PDGFB, PDGFC, PDGFD, PDHB, PDIA2, PDIA3, PDIA5, PDK3, PDLIM1, PDLIM2, PDLIM3, PDZD2, PDZRN3, PEAK1, PES1, PF4, PFDN5, PFKFB4, PFKL, PFN1, PFN2, PGAM1, PGAP2, PGLS, PGM1, PGM2, PGM2L1, PGP, PHACTR2, PHC2, PHLDA2, PHLDA3, PHLDB3, PI4K2A, PI4K2B, PIH1D1, PIK3CD, PIK3R5, PIM3, PIP4P1, PIP4P2, PITPNA, PKDCC, PKHD1L1, PKIB, PKM, PKMYT1, PKN1, PKN3, PKP4, PLA2G4A, PLA2G7, PLAA, PLAGL2, PLBD1, PLBD2, PLCG1, PLCL1, PLEK, PLEKHA2, PLEKHA8, PLEKHB2, PLEKHF1, PLEKHF2, PLEKHG4, PLEKHJ1, PLEKHM3, PLEKHO2, PLGRKT, PLK1, PLK2, PLLP, PLPP1, PLS3, PLSCR1, PLVAP, PLXNB2, PLXNC1, PMAIP1, PMEPA1, PMF1, PMFBP1, PMS2, PNPLA7, PNRC1, PODN, PODXL, PODXL2, POLA1, POLE4, POLR1D, POLR2H, POLR3GL, POMT1, POSTN, POU1F1, POU2AF1, PPCDC, PPHLN1, PPIA, PPIB, PPIC, PPIG, PPIL1, PPIL2, PPM1G, PPM1M, PPP1R12C, PPP1R14D, PPP1R15A, PPP1R27, PPP1R3F, PPP1R9A, PPP2R3C, PPP3CA, PPP4R4, PQBP1, PRC1, PRCP, PRDM2, PRDX1, PRDX4, PRDX5, PRELID1, PRELID3B, PRELP, PRIM1, PRIM2, PRKAA1, PRKAR1A, PRKCD, PRKCH, PROKR1, PROS1, PRPF4, PRRC2C, PRRG4, PRSS23, PRSS35, PRUNE2, PRXL2B, PSAT1, PSEN1, PSMA1, PSMA4, PSMA5, PSMA6, PSMA8, PSMB4, PSMB6, PSMB8, PSMC3, PSMD12, PSMD7, PSMD8, PSME1, PTAFR, PTBP1, PTCH2, PTGER3, PTGES, PTGFR, PTGIR, PTGR1, PTMA, PTP4A3, PTPA, PTPN18, PTPRB, PTPRC, PTS, PUM2, PXK, PXMP2, QKI, QPCT, QSOX1, R3HCC1L, RAB10, RAB11B, RAB11FIP1, RAB11FIP5, RAB13, RAB14, RAB1B, RAB21, RAB27A, RAB29, RAB34, RAB38, RAB3A, RAB43, RAB5C, RAB8A, RABEP2, RABGAP1, RABGGTB, RABL6, RAC1, RAC2, RAC3, RACGAP1, RACK1, RAD50, RAD51, RAD51AP1, RAG1, RAMP1, RAN, RANBP1, RAP1A, RAP2A, RAP2C, RAPSN, RARS1, RASA4, RASAL1, RASAL3, RASGEF1C, RASGRP3, RASL11B, RASSF2, RASSF4, RBBP8, RBFOX2, RBKS, RBM14, RBM44, RBM7, RBMS2, RBP1, RBPJ, RBPMS, RBPMS2, RCBTB2, RCN1, RCN3, RDH11, RDH12, RDH5, REEP1, REEP4, RER1, RETREG1, REXO2, RFC2, RFC3, RFC4, RFC5, RFLNA, RFLNB, RFXAP, RGS1, RGS2, RHBDF1, RHEB, RHEBL1, RHOA, RHOBTB1, RHOC, RHOD, RHOH, RIDA, RIN2, RINL, RIOX2, RIPK1, RIPK3, RMND5B, RNASE1, RNASEH2B, RNF114, RNF150, RNF183, RNF187, RNF213, RNF40, RNF43, RNF5, RNF7, RNFT1, RNPEP, ROBO4, ROGDI, ROR1, ROR2, RP9, RPA2, RPL10, RPL10A, RPL13, RPL13A, RPL14, RPL17, RPL18, RPL19, RPL22L1, RPL23A, RPL24, RPL29, RPL3, RPL31, RPL32, RPL34, RPL35A, RPL4, RPL41, RPL6, RPL7, RPL7A, RPL8, RPL9, RPLP0, RPLP2, RPS15, RPS17, RPS18, RPS19, RPS2, RPS3, RPS4X, RPS6, RPS6KA1, RPS6KA4, RPS8, RPS9, RPSA, RPUSD4, RRAD, RRP15, RRP7A, RSAD2, RSU1, RTCA, RTCB, RTF2, RTKN, RTN4RL1, RUFY1, S100A16, S100A9, S1PR2, SACK1F, SAFB2, SAMHD1, SAMM50, SAMSN1, SAP30, SASS6, SAV1, SBSPON, SC5D, SCAMP5, SCARF2, SCCPDH, SCEL, SCHIP1, SCIMP, SCLY, SCPEP1, SDCBP, SDF4, SEC11A, SEC24D, SEC61B, SELENBP1, SELL, SEMA4B, SEMA4D, SEMA5B, SEMA6B, SEMA6D, SERBP1, SERINC3, SERPINB7, SERPINB8, SERPINE2, SERPINE3, SERPINF1, SERPINH1, SERPINI1, SERTAD1, SESN1, SESN2, SET, SETD3, SFMBT1, SFR1, SFRP1, SFT2D1, SGCD, SGCE, SGK1, SGO2, SGPP1, SH2B2, SH2B3, SH3BGR, SH3BP2, SH3D19, SH3GL1, SH3GLB1, SH3RF2, SH3TC1, SHISA5, SHMT2, SHQ1, SIAH2, SIGLEC1, SIK1, SIN3B, SIPA1L1, SKI, SKIL, SKP1, SLAMF8, SLC10A6, SLC15A4, SLC16A10, SLC16A2, SLC1A5, SLC22A3, SLC25A12, SLC25A16, SLC25A23, SLC25A4, SLC25A45, SLC25A5, SLC27A2, SLC28A1, SLC29A1, SLC2A13, SLC2A2, SLC2A6, SLC31A1, SLC31A2, SLC32A1, SLC35C1, SLC35F1, SLC35H1, SLC36A1, SLC38A10, SLC38A12, SLC39A11, SLC41A3, SLC44A1, SLC46A3, SLC48A1, SLC4A4, SLC4A7, SLC52A2, SLC52A3, SLC66A2, SLC6A6, SLC6A8, SLC7A11, SLC7A5, SLC7A8, SLC9A4, SLC9D1, SLCO2B1, SLCO5A1, SLIRP, SLIT2, SLITRK4, SMAD1, SMAD7, SMAP2, SMARCD2, SMARCE1, SMCO3, SMCO4, SMIM14, SMIM22, SMIM24, SMIM5, SMOC2, SMPD2, SMPDL3B, SMYD1, SNAI2, SNAI3, SNAP23, SNCA, SNCG, SNIP1, SNRNP25, SNRNP40, SNRNP70, SNTB1, SNU13, SNX1, SNX16, SNX2, SNX20, SNX3, SNX32, SNX5, SNX8, SOAT2, SOCS1, SOCS3, SON, SORL1, SORT1, SOX3, SOX4, SP110, SP140, SPACA1, SPACA5, SPARCL1, SPC25, SPCS2, SPG21, SPIDR, SPINK13, SPON2, SPRR1A, SPSB1, SPTBN1, SPTLC2, SQSTM1, SRD5A3, SREBF1, SRP72, SRP9, SRRD, SRSF2, SRSF3, SRSF9, SSBP2, SSBP3, SSR2, SSR3, SSR4, SSRP1, SSTR1, ST13, ST3GAL1, ST3GAL4, ST6GALNAC4, ST8SIA1, ST8SIA4, STAC, STAC3, STAP1, STAP2, STARD10, STARD3, STAU2, STEAP2, STING1, STK32A, STK4, STOM, STRA8, STX11, STX17, STX19, STX8, STXBP2, SULT1A1, SUMO1, SUMO2, SURF1, SURF4, SUSD1, SUSD5, SVIP, SYCE1, SYCE2, SYDE1, SYNDIG1, SYNJ1, SYNM, SYNPO, SYPL1, SYT12, SYT14, TADA2A, TAF1C, TAF5, TAF9B, TAFA5, TAGLN2, TAL1, TALDO1, TAOK3, TARBP2, TARM1, TBC1D10A, TBC1D14, TBC1D22A, TBC1D4, TBCD, TBKBP1, TBPL1, TCF21, TCF4, TCP1, TECRL, TEKT5, TENM3, TENT5A, TENT5C, TEP1, TEX38, TFG, TFPI, TGIF1, TGM2, TGS1, THBD, THBS1, THBS4, THEMIS, THOC6, THOC7, THRA, THRSP, THSD7A, THY1, TIAL1, TIMM10B, TIMM17B, TIMP1, TIMP2, TIMP3, TINAGL1, TK1, TKTL1, TLCD2, TLCD3A, TLE1, TLN1, TLNRD1, TLR1, TLR4, TLR7, TM4SF1, TM6SF1, TM7SF2, TMBIM4, TMBIM6, TMC2, TMCC3, TMED2, TMED3, TMEM119, TMEM121, TMEM131, TMEM134, TMEM141, TMEM156, TMEM167A, TMEM176A, TMEM192, TMEM205, TMEM219, TMEM243, TMEM252, TMEM255B, TMEM37, TMEM38A, TMEM39B, TMEM50A, TMEM52, TMEM59, TMEM86A, TMEM88, TMEM9B, TMIGD1, TMOD1, TMPRSS4, TMTC2, TNC, TNF, TNFAIP2, TNFRSF12A, TNFRSF18, TNFSF14, TNFSF9, TNNC1, TNS2, TNS4, TNXB, TOMM7, TOR1A, TOR3A, TPCN2, TPH2, TPM2, TPM3, TPM4, TPP2, TPPP3, TPRG1L, TPT1, TPX2, TRADD, TRAF3IP3, TRAFD1, TRAM1, TRAM2, TRAPPC1, TRAPPC4, TRAT1, TREM2, TREML4, TRIM27, TRIM38, TRIM40, TRIM43, TRIM58, TRIM59, TRIM69, TRIP12, TRIT1, TRMT2A, TRNT1, TRPM2, TRPV4, TSC22D2, TSC22D3, TSG101, TSLIG3C, TSPAN1, TSPAN10, TSPAN32, TSPAN4, TSPAN9, TSPO, TST, TSTD3P, TTC7A, TTR, TTYH3, TUBA1A, TUBA1B, TUBB2A, TUBB2B, TUBB4A, TUBB6, TVP23A, TXLNA, TXN2, TXNDC12, TXNDC17, TXNIP, TXNL4B, TYSND1, U2AF1, UAP1L1, UBA52, UBA7, UBAC2, UBASH3B, UBB, UBC, UBE2C, UBE2E3, UBE2F, UBE2N, UBE2Q1, UBE2Z, UBFD1, UBL5, UBN1, UBTD1, UCK2, UCP2, UFC1, UFSP2, UGCG, UHRF1, UIMC1, UNC119, UNC13D, UNC80, UQCC5, UQCRC1, URB1, URM1, USH1C, USP15, USP18, UTP3, UTP6, UTRN, UVRAG, VAC14, VAMP2, VAMP5, VAPA, VAT1L, VCL, VCP, VCPIP1, VCPKMT, VDAC3, VGLL3, VILL, VIPR1, VMA22, VMP1, VPS18, VPS26C, VPS29, VPS33A, VRK2, VSTM2B, VWA1, VWC2, WASF2, WASHC3, WDFY3, WDFY4, WDR26, WDR3, WDR4, WDR41, WDR55, WDR86, WDR89, WEE1, WFDC13, WHR1, WIF1, WNK1, WNT5B, WNT7A, WTIP, WWP1, XBP1, XPA, XYLT2, YBX1, YEATS4, YWHAB, ZAR1L, ZBTB8A, ZC3H12A, ZCCHC7, ZDHHC12, ZDHHC9, ZEB2, ZFAND5, ZFP30, ZFP36, ZFYVE19, ZG16, ZIC1, ZMIZ2, ZNF394, ZYX

Column: elife-68457-fig6-data1.xlsx-DEG_SGC_clusters-Feature_ID_12
Genes (454): A2M, A4GALT, ABCC3, ABHD3, ABHD4, ACE, ACMSD, ACOT4, ACOT7, ACOT9, ACSBG1, ACTL9, ACTR2, ADAM18, ADAMTS4, ADAMTS5, ADD3, ADGRA3, ADM, ADORA2B, ADRB3, ADSS1, AIF1L, ALDH16A1, ALOX5, AMD1, ANG, ANKRD13C, ANKRD44, ANKUB1, ANXA3, AOAH, AP1S2, APAF1, APLNR, APOE, ARAP1, ARHGAP11A, ARHGAP29, ARHGAP42, ARHGAP9, ARL11, ARL4C, ARPC1A, ASB16, ASTL, B3GNT3, BAG5, BASP1, BAZ1A, BICD1, BIK, BLK, BPGM, BSPH1, BTK, C5AR1, CACNG6, CAPN5, CAPZA1, CASKIN1, CCDC125, CCDC146, CCDC154, CCNB2, CCR1, CD177, CD180, CD200, CD248, CD33, CD34, CD37, CD55, CD63, CDCA7, CDCP1, CDH19, CDK15, CEACAM16, CFP, CHN2, CHPF2, CHRM5, CHRNA3, CLCA2, CLDN22, CLMP, CLTB, CNPY2, COL16A1, COL6A1, COL6A6, COLEC12, CORO1C, CREB3L1, CRLF1, CRTAP, CRYBA4, CRYM, CSPG5, CSRP1, CST3, CST7, CTSB, CWC15, CXCL9, CYP1A1, CYP4B1, CYTH4, DARS1, DCXR, DDAH1, DDHD1, DDX43, DIO3, DNAJC16, DOCK11, DOCK5, DOK3, DPP10, DPYS, DPYSL3, DRAM1, DSN1, DUSP2, ECI2, EDDM3B, EDN1, EDNRA, EFNA5, ELF3, ELOVL6, EMB, EMC10, EMCN, ERF, ERI1, ESD, FABP7, FAM170B, FBLIM1, FBRSL1, FFAR4, FGD2, FHL1, FIBP, FKBP5, FLNC, FMNL3, FNTB, FOXF2, FOXP3, FSBP, FUCA1, FXYD3, GADL1, GAMT, GFM2, GGTA1, GIMAP7, GINS1, GNA11, GPR132, GPR179, GPR4, GPR65, GPR84, GSTT1, H2AC6, HAPLN1, HES2, HMGA2, HMGCS1, HNRNPA1, HNRNPH3, HPGDS, HS3ST1, HS6ST2, HS6ST3, HSD17B11, HSPA5, HUS1B, ID3, IFI27, IFNAR1, IGF1, IGFBP5, IGFBPL1, IGSF10, IGSF6, IL10RA, IL18R1, ILDR2, IMP4, INA, IP6K1, IRGC, ISYNA1, ITGA4, ITGA5, ITGA8, ITGBL1, ITIH5, ITPKB, ITPR2, KATNA1, KCNH3, KCNIP1, KCNT2, KCTD13, KHDRBS3, KIF19, KIF2C, KLF9, KPNA2, KRT12, KRTAP4-16, KRTAP7-1, LAMB2, LENEP, LHFPL2, LIPG, LMNB1, LPGAT1, LRRC25, LRRTM1, LTK, LY6E, LY86, LZTR1, MANSC4, MAP3K14, MARCKSL1, MATN1, MCM5, MCTP2, MCUB, MDH2, MEIOB, MELK, MFSD2A, MGAT4A, MINDY1, MMACHC, MOCS2, MORF4L2, MPPED2, MRPL39, MRPL52, MRPS24, MSN, MSR1, MSTN, MT-ATP6, MT-CO3, MT-ND4, MTDH, MXRA8, MYBPC3, MYL12A, MYOF, NAALAD2, NACC2, NANS, NBEAL2, NCAN, NCF2, NDUFAB1, NDUFS3, NETO1, NEURL3, NHS, NINJ1, NME2, NOS2, NPAS2, NPFFR2, NR2F6, NTF3, NUAK1, NUAK2, NUCB2, NUDC, NUDT7, NUP210L, NUP50, NUS1, OCM, OGN, OLFML2B, OMD, PARM1, PCDH10, PCDH19, PDCD2L, PDE12, PDE6B, PDE8B, PEX11A, PFDN1, PGLS, PIGQ, PIK3CG, PLCL1, PLOD1, PLVAP, PMAIP1, PMFBP1, PODXL, POLR1D, POLR2M, POU1F1, PPHLN1, PPIA, PPP1R14D, PPP1R3F, PPP3CA, PRDX2, PRRC2C, PRRX1, PRSS2, PRSS35, PRTG, PRUNE2, PSMA4, PSMA6, PSMA8, PSMC3, PSMD4, PTCH2, PTGER3, PTPRC, PTRH1, PWWP3B, QPCTL, RAB1B, RAB34, RAI14, RASIP1, RASL11B, RCOR1, RFLNB, RFTN1, RGS2, RHOBTB1, RIMS1, RNF7, RPL8, RSRP1, RTKN, RTN4RL1, RXRG, S100A5, SACK1F, SEC11A, SEMA3C, SEMA4B, SERPINF1, SERPINH1, SHPK, SIT1, SLAMF9, SLC16A2, SLC16A7, SLC17A7, SLC1A2, SLC31A2, SLC4A4, SLC6A6, SLC6A8, SLC9A4, SLITRK3, SLITRK4, SMAD3, SMAP2, SMIM14, SMPD2, SMTNL2, SNCG, SNX1, SNX20, SNX32, SORCS2, SORT1, SOX9, SPATA19, SPCS1, SPNS2, SPPL2A, SPTLC2, SQLE, SSBP2, SSR1, ST3GAL4, STAP1, STEAP3, SYNGR1, SYPL1, SYT14, TAFA1, TBXAS1, TCF21, TCP1, TESMIN, THEMIS, TIMP2, TK1, TLR1, TLR7, TMED6, TMEM127, TMEM140, TMEM176A, TMEM234, TMEM255B, TMEM50A, TNFSF14, TPM2, TRAPPC2, TREML4, TRIM40, TRNAU1AP, TRPM2, TSPAN32, TSPAN6, TTC36, TTPA, TTR, TUBA1A, TUBB2A, TWIST2, TYRP1, U2AF1, UBE2L3, UCK2, USH1C, VAMP2, VCAN, VGLL4, VIPR1, VWC2, VWF, WDR86, WIF1, WNT5B, XPO7, YDJC, YWHAE, ZBTB7B, ZCCHC9, ZEB2, ZFP30, ZNF106

Column: elife-68457-fig6-data1.xlsx-DEG_SGC_clusters-Feature_ID_13
Genes (150): A2M, ACOT9, AICDA, ALOX5, AMER2, ANGPT2, ANK1, ARL1, ASB18, BATF3, BICD1, BPGM, BRI3, C2CD2, CAPN5, CASQ2, CCDC125, CCR1, CD200, CD70, CDH19, CDKN1A, CHCHD2, CHPF2, CHRNA2, CHRNA3, CHST5, CSRP1, CYP4B1, DARS1, DDIT4, DDRGK1, DHRS3, DLX3, DOCK5, DOK1, DPYS, DRGX, EEIG2, EI24, EMC10, ERF, FAM170B, FAM81A, FMNL3, FOS, FUT2, FXYD3, GABBR2, GAMT, GFER, GINS1, GJB6, GPR143, GPR4, GRM1, H2AC6, HAVCR2, HRC, HRH1, HSD17B10, ICA1, IGFBP7, IL2RG, INA, IRF5, ITGA8, ITIH5, KIF19, KRTAP4-16, LAPTM4B, LARP4, LRRC10, LTB4R2, MAGEB3, MAP3K9, MARCKSL1, MED8, METTL9, MINDY3, MRPS25, MXRA8, MYLK2, NCF2, NDUFS3, NETO1, NEUROG1, NR5A2, NUDT19, NWD2, OIP5, P2RY14, PCDH10, PDE6B, PEX11A, PFKM, POPDC1, POU1F1, PPP2CB, PRTG, PSMD4, PYROXD2, RAB11FIP1, RAB33A, RABAC1, RAMP1, RAPGEF3, RHOBTB3, RNF149, RNF5, ROM1, RSRP1, RYK, SAFB, SCML2, SELENOW, SEMA4B, SERPINI1, SHC1, SLC22A13, SLC45A1, SLC5A11, SLC6A8, SLC7A8, SPATA4, SPCS1, SPEF1, SPEF2, ST3GAL4, ST3GAL6, STEAP3, SYNGR1, TBR1, TCN1, TFAP2B, THBS1, THBS3, TIMP2, TMED6, TMEM217, TMEM50A, TMEM59, TPM2, TREX1, TRPM2, TUBA1A, TUBA4A, USP20, VWA1, ZNF423

Column: elife-68457-fig6-data1.xlsx-DEG_SGC_clusters-Feature_ID_14
Genes (613): A2M, ABCG2, ABHD3, ACBD6, ACMSD, ACOT13, ACSL1, ACSS2, ACTL9, ADAMTS17, ADAMTS18, ADAMTSL4, ADAP2, ADGRA3, ADGRG5, ADM, ADORA1, ADRB3, ADRM1, ADSS2, AIP, AK2, AKAP13, AKNA, AKT2, ALAS1, ALOX5, ALPL, AMPD1, ANGPT2, AP1B1, APLNR, ARAP1, ARCN1, ARHGAP11A, ARHGAP19, ARHGAP27, ARHGAP31, ARHGAP45, ARL4C, ARL5C, ARPC1A, ARRDC1, ASPRV1, ASRGL1, ATCAY, ATF5, ATP6V0D2, ATXN1, AUP1, AURKB, BACH2, BATF3, BAX, BCL7C, BEST1, BHLHE22, BID, BIK, BIN2, BLK, BLVRA, BRD2, C1QA, C1QTNF7, C2CD4B, CAMP, CATSPERD, CCDC85A, CCDC86, CCL4, CCNA1, CCNB1, CCNB2, CCR7, CCR8, CCR9, CCT6B, CD2BP2, CD300LF, CD55, CD68, CD81, CD86, CD93, CDCA7L, CDH11, CDK15, CDKN3, CDO1, CDS1, CENPE, CENPH, CENPM, CHAF1A, CHAF1B, CHPF2, CHRNA3, CHST1, CHST2, CIAO2A, CIITA, CKAP2L, CLMP, CLTB, CLU, CNR2, COL22A1, COL2A1, COL6A2, COL6A3, COLGALT1, COMMD7, COMMD8, COPB1, COXFA4, CPED1, CRACR2B, CREB3L3, CRELD2, CRLF1, CRYAB, CRYM, CSGALNACT2, CSPG5, CST7, CTDNEP1, CTDP1, CTF1, CTLA4, CXADR, CXCL12, CYP2S1, CYP4B1, DAP, DCAKD, DCN, DCTN3, DCXR, DDAH1, DDHD1, DDIT4, DDR2, DDX4, DEGS2, DGKZ, DHCR7, DHRS3, DLL4, DNASE1L1, DNTTIP2, DOK1, DPYS, DQX1, DSTN, DYNC2LI1, DYRK4, E2F2, E2F8, ECE2, EEPD1, EIF2A, EIF3D, EIF4B, EIF4EBP1, ELOVL2, ELP1, EMCN, EPS8, EPSTI1, ERI1, ESPL1, ESS2, EVA1A, EVA1B, EZR, F11R, F9, FADS2, FAM107A, FAM170B, FAM193B, FAM217B, FAM53B, FANCI, FBL, FBXO44, FBXW4, FFAR2, FGD2, FGF7, FHL1, FKBP15, FKBP5, FMNL3, FNBP1, FNDC9, FNIP2, FNTB, FOXF2, FRRS1, FZD2, GABARAPL1, GABRA5, GALC, GALNS, GAMT, GAPVD1, GAS6, GAS7, GFRA4, GINS1, GJB5, GLCCI1, GLUD1, GMDS, GNA11, GNA13, GOSR2, GPR132, GPR151, GPR6, GPR84, GPX3, GRB2, GRWD1, GSDME, GSTT1, GTPBP3, H3-3A, HACD2, HCFC1R1, HDAC5, HEBP1, HERPUD1, HES2, HFE, HMOX2, HNRNPA0, HNRNPA1, HNRNPC, HNRNPH3, HOXA4, HPCA, HPS1, HS6ST2, HSPB1, HTRA2, IER5, IFNAR1, IFNAR2, IGF1, IGFBP5, IKZF3, IL17D, IL23R, INSC, INTS12, IPCEF1, IRAK2, IRF7, ISYNA1, ITGA8, ITGBL1, ITIH5, ITPRIPL2, JPH1, JUND, KARS1, KATNA1, KCNA3, KCNAB2, KCNH3, KCNIP1, KCNJ4, KCNK1, KCNK13, KCNK5, KCNN3, KDELR1, KIFC1, KPNA4, KRT12, KRT19, KRTAP4-16, LAG3, LAIR1, LALBA, LAPTM4A, LAPTM4B, LDHA, LDLRAD4, LETM1, LGALS3BP, LGALS9, LIG1, LMNB1, LRAT, LRP11, LRRIQ3, LSM1, LSM12, LTC4S, LY6G5B, LY75, LY86, MAP3K9, MAPK14, MAPRE3, MC5R, MDFI, MED17, MEDAG, METTL9, MFRP, MFSD2A, MGAT4A, MIF, MIS18A, MKNK2, MMD, MRPL23, MRPL34, MRPL39, MRTFB, MS4A14, MS4A4A, MT-CO3, MT-ND4, MTUS1, MYBPC3, MYEF2, MYH7B, MYL6B, MYO15A, NAGPA, NBEAL2, NCAPH, NCOR2, NDEL1, NDUFS3, NECAP2, NEIL2, NEK4, NENF, NETO1, NFKBIA, NFU1, NGFR, NKD1, NMRAL1, NOP53, NOS1AP, NPAS2, NPC2, NPY, NR2C2, NRBF2, NRCAM, NRROS, NSD2, NTF3, NUB1, NUDC, NUDT22, NUDT9, NUF2, NUS1, NXPE2, OLAH, ORAI1, OS9, OSM, OXA1L, P2RY6, PADI3, PAICS, PAK1, PAK1IP1, PAPOLB, PARP8, PCBP4, PDCD2, PDCL3, PDE6G, PDIA3, PDLIM3, PERM1, PES1, PGAM1, PGAP2, PHAX, PHF6, PHLDA1, PIGQ, PIGU, PKP4, PLA2G4A, PLCL1, PLEK, PLEKHA2, PLEKHD1, PLEKHF1, PLEKHG4, PLEKHO1, PLK1, PLOD1, PMFBP1, PNRC2, POLR1D, POLR2M, POU1F1, PPIB, PPP1R12C, PPP1R14D, PPP1R18, PPP1R27, PPP1R9A, PPP2R5C, PPT2, PRDX2, PRELID1, PRELP, PRR22, PRTG, PSAPL1, PSMA6, PSMA8, PSMD4, PSMD7, PSME1, PSTPIP2, PTBP1, PTCH2, PTPN2, PTPRB, PTPRC, RAB11FIP1, RAB21, RAB22A, RAB36, RAB38, RAB43, RABAC1, RAD51, RAD54B, RAG1, RAI14, RALGPS2, RAMP1, RAP1A, RASA4, RASL11B, RBM44, RBPMS, RELA, RFC4, RFLNB, RGN, RGS19, RHOBTB1, RHOG, RMND5B, RNASE6, RNF114, RNF183, RNF7, RNPEP, RNPEPL1, ROGDI, ROM1, RPE65, RPL29, RPS6KA4, RRAD, RSRP1, RTKN, RXRG, S1PR2, SACK1D, SACK1F, SALL2, SCARF2, SEH1L, SELL, SEMA4D, SERPINE3, SET, SETMAR, SFR1, SH3BGRL3, SH3BP2, SIT1, SLAMF8, SLAMF9, SLC18A1, SLC1A2, SLC22A3, SLC24A1, SLC25A19, SLC25A4, SLC38A10, SLC46A1, SLC4A5, SLC5A11, SLC75A1, SLC7A8, SLC9A4, SLC9A9, SMAD7, SMAP2, SMARCD2, SMIM11, SNRNP40, SNRPB2, SNX1, SNX10, SNX20, SORT1, SPAG7, SPCS1, SPG21, SPINT2, SPRY3, SQOR, SREBF1, SRSF9, SSBP2, STARD3, STEAP2, STEAP3, SUSD5, SYCP3, SYNGR1, TAGLN2, TALDO1, TAOK2, TAP1, TAPBP, TBCB, TBKBP1, TCERG1, TCERG1L, TCP1, TDP1, TEP1, TESC, TEX261, THBD, TINAGL1, TLDC2, TLR7, TM7SF2, TMEM144, TMEM176A, TMEM234, TMEM255B, TMEM50B, TMEM59, TMEM9B, TNF, TNIK, TOMM20, TOR3A, TPM2, TPRG1L, TPST2, TPTE, TRADD, TRAFD1, TRAT1, TRIM15, TRIM27, TRIM28, TRIM37, TRIM58, TRNAU1AP, TROAP, TRPM2, TSPAN32, TSPAN33, TSPAN4, TUBA1A, TUBB, TUBB2A, TXNDC17, TYRP1, U2AF1, UBASH3B, UBE2E1, UBN1, UBTD1, UCK2, UCP2, UNC93B1, UPP1, USH1C, USP32, UTP3, VCPKMT, VILL, VMA22, VPS52, VRK2, VWA1, VWA8, WDFY4, WDR18, WDR41, XAB2, ZBTB7B, ZEB2, ZG16
